Paper: PMC12250232
Source: Rummagene, which extracts columns of genes from supplementary tables. Genes are given as human symbols even where the study used another organism, and not in the table's order.

Column: ijms-26-06182.nxml-Table_2-Pepsin_vs_Sham
Genes (8): CAV1, ADM2, STC2, SLC7A11, COL1A2, CXCL14, CHAC1, SESN2

Column: ijms-26-06182.nxml-Table_2-Pepsin_Amprenavirvs_Sham
Genes (8): MIDN, ID1, CAV1, CHAC1, FOS, HES1, COL1A2, IL11

Column: ijms-26-06182.nxml-Table_4-Pepsin_vs_Sham
Genes (7): KRT6B, AVIL, KRT71, CPT1B, FOSB, KRT72, ATG9B

Column: ijms-26-06182.nxml-Table_4-Pepsin_Amprenavirvs_Sham
Genes (8): KRT72, KRT71, PRR15L, RASGEF1B, PER1, CEACAM5, RND1, KRT6B

Column: ijms-26-06182.nxml-Table_4-Pepsin_Amprenavirvs_Pepsin
Genes (9): KRT84, CLCF1, RNF152, REL, YJEFN3, RND1, RGCC, DOK3, CHD7
